Paper: PMC3610926
Source: Rummagene, which extracts columns of genes from supplementary tables. Genes are given as human symbols even where the study used another organism, and not in the table's order.

Column: ppat.1003254.s006.xlsx-S2_Kegg_Ca2-Gene
Caption: with notable exceptions, including CamKII (Contig01285) which was up-regulated in both males and females (**Table S4**)  Gene expression details for the Calcium Signalling Pathway (presented in Figure 2), after praziquantel exposure, for adult male and female S. japonicum worms. The corresponding KEGG number, common gene name, microarray Contig number and gene expression fold change relative for time point 0 for male (M) and female (F) parasites at time point 0, 0.5, 4, 12 and 24 h are presented.(XLSX)  Click here for additional data file
Genes (33): ADCY9, ATP2A1, ATP2A2, CACNA1A, CACNA1B, CACNA1C, CACNA1D, CACNA1E, CACNA1F, CACNA1S, CAMK2B, CHRNA7, EGFR, ERBB3, ERBB4, GNA11, GNAL, GNAQ, GNAS, ITPR1, ITPR2, MYLK, P2RX1, P2RX4, P2RX5, PHKA2, PPID, RYR1, RYR2, RYR3, SPHK1, TNNC1, VDAC1
